Paper: PMC7378604
Source: Rummagene, which extracts columns of genes from supplementary tables. Genes are given as human symbols even where the study used another organism, and not in the table's order.

Column: JO2020-5976465.nxml--Gene
Caption: database (Figure 2(a)). We identified 28 hub genes with connectivity degree ≥20 (Figure 2(b), **Table 3**  28 hub genes with connectivity degree ≥20EGFRIL1BPIK3CGCSF1RCXCL12CD34EDN1ITGAXACACBLYNFCGR3ADCNCD36VWFCD86TLR2ACTA2LEPFCGR3BNCAM1CAV1HBA1ACTG2SPP1C3PDGFRACCND1RRAS2
Genes (28): ACACB, ACTA2, ACTG2, C3, CAV1, CCND1, CD34, CD36, CD86, CSF1R, CXCL12, DCN, EDN1, EGFR, FCGR3A, FCGR3B, HBA1, IL1B, ITGAX, LEP, LYN, NCAM1, PDGFRA, PIK3CG, RRAS2, SPP1, TLR2, VWF
